Source: Rummagene, which extracts columns of genes from supplementary tables. Genes are given as human symbols even where the study used another organism, and not in the table's order.

Genes (167): TP73, FGF2, SP3, PTH, MTPN, PPARA, CCR1, CREB1, HGF, IFNB1, IL6, IFNG, NFYA, XBP1, SPARC, APOE, CSF3, CD38, IL4, INS, KRAS, E2F4, NFKBIA, HNF4A, TGFB3, HOXD10, HRAS, MYCN, E2F1, THBS4, FOXP3, FAS, LRP1, RET, LEP, INHA, CLOCK, MAPK14, IL15, EGR2, AHR, PTEN, ESR1, PTK2, YY1, MAP2K1, EPAS1, EPO, F2, FOXM1, IL13, TP63, RAF1, INSIG1, CD44, EP300, HOXA9, CTNNB1, NKX2-1, STAT6, TGFB1, NR1I3, PSEN1, LEPR, ERBB2, CDKN2A, NRAS, OGA, IL2, FN1, FLI1, FAM3B, TP53, LMNA, ABCB4, CD24, NKX2-3, EDN1, ERG, GATA2, IGF1, NFE2L2, CHUK, KDM5B, TNF, ADCYAP1, FOS, MYOCD, VEGFA, AGT, HTT, BMP2, SOD1, CSF2, MET, IGF2BP1, ATP7B, PAX3, CR1L, SIRT1, SP1, ANGPT2, RUNX2, CEBPA, JUN, STAT3, NEUROG1, MYC, RBM5, ITGB3, EGF, HBB, ETS1, ATF2, CEBPB, SATB1, APP, CXCL12, SREBF2, TFAP2A, IL5, SREBF1, WT1, IL6ST, IL1B, ALDH1A2, CDKN1A, SMAD4, EGFR, SMARCB1, WNT3A, ONECUT1, HOXA10, TAF4, SMAD7, TBX2, MAPT, BMP7, INHBA, PPARG, MYBL2, HDAC1, BRD2, OSM, IL1A, PTGS2, ACVR1, HIF1A, IL3, SPDEF, TCF3, PAX7, PPARD, PAX6, KITLG, PGR, SMARCA4, HSF1, CREM, FOXO1, NUPR1, NFYB, IKBKB, TGFBR2, SRC, TGM2, PRL
Column: 12864_2016_2661_MOESM1_ESM.xlsx-Feuil1-Upstream_Regulator

Genes (18): RBM20, MCAT, ADHFE1, EME2, TBL1X, BTC, COQ6, MBNL2, ABHD2, SLC25A33, P2RX4, TTN, CYP39A1, OBSCN, EPS15, SCN5A, MRPL28, ACP6
Column: 12864_2016_Article_2661.nxml--Gene_name
Caption: and splicing (44, P < 0.01), proteolytic metabolism (33, P < 0.01), chromatin organization (2**6**)  Top 10 DE genes downregulated and upregulated in TMHC/TM comparisonFAM188B2-likeCIRBPST3GAL1C1orf96ENC1SRSF5SLC25A25SFRS5YOD1SPP1PDK4HSPH1CLDN10HSP90AA1DKK3HSPA8UBCMMP7DNAJA4

Genes (17): HSPH1, ST3GAL1, CCSAP, CLDN10, HSPA8, YOD1, DNAJA4, CIRBP, MMP7, SPP1, DKK3, ENC1, UBC, SRSF5, PDK4, HSP90AA1, SLC25A25
Column: 12864_2016_Article_2661.nxml--Gene_Name

Genes (22): MRPL28, POLR2E, TTN, TBCE, MCAT, SPP1, UBB, OBSCN, ARRDC4, COL12A1, CIB2, SERPINH1, SCN5A, EME2, BIRC5, PDK4, ENC1, ADHFE1, EMC3, COQ6, TXNRD2, DUSP8
Column: 12864_2016_2661_MOESM2_ESM.docx-0-Gene

Paper: PMC4855354
